Source: Rummagene, which extracts columns of genes from supplementary tables. Genes are given as human symbols even where the study used another organism, and not in the table's order.

Genes (324): AAMDC ABCC9 ABCF3 ABHD17C ACADVL ACHE ACTR1B ACVR2A ADAMTS7 ADAMTS9 ADCY3 ADK ADO AGAP5 ANAPC13 ANKRD36C ANKRD65 AQP11 AQP2 ARHGAP24 ARHGAP42 ARHGEF26 ARL17A ARL17B ARL3 ARVCF ASAP2 ASCC2 ATP13A1 ATP13A3 ATP1B1 ATP2B1 B9D1 BCAR1 BTN3A2 C1GALT1 CAPG CAPN1 CAPN12 CARF CBX1 CCDC158 CCDC30 CCDC71L CCDC77 CCNT2 CD151 CDC16 CDC25A CDH13 CDK10 CDK2AP1 CDYL2 CELA2A CENPO CENPV CEP63 CEP68 CEP85L CFAP251 CHP1 CIAO1 CLCNKA CLDN7 CLEC18A CLN8 CLNS1A CLOCK CMIP COL21A1 COL27A1 COX14 CSK CSPG5 CTDNEP1 CTSB DCAF16 DDHD2 DDI2 DDX5 DEMA1 DMPK DMWD DNAJC18 DPF3 EIF2B2 ELP5 EML1 EPB41L2 EPN2 ERAP1 ERAP2 ERI1 FAM174B FBF1 FBLN7 FBN2 FBXL7 FBXO17 FDFT1 FER FES FGFR2 FHL3 FHL5 FNDC1 FRK FUBP1 FURIN GATAD1 GIGYF1 GJA1 GLIS3 GNAO1 GNL3 GOPC GOSR2 GPC6 GTPBP10 GUCY1A1 GUCY1B1 HAUS8 HELLS HRCT1 IGF2 IK INKA1 INSR INTS4 IRAK1BP1 IRF5 ITGB5 ITPRID2 JAZF1 JCAD JMJD7 JPH2 KAT8 KCNH2 KDM5A KDM6B KIAA0753 KLHL42 LACTB LAPTM4A LDAH LETM2 LNPEP LRRFIP2 LTBP2 MAP1B MAP3K10 MAPK4 MAPKAPK5 MECR MED19 MED8 MET MFSD6 MGRN1 MORF4L1 MPHOSPH9 MPI MRAS MRC2 MRPL35 MRPL55 MTAP MTHFSD MTRFR MXD3 NAA38 NAA60 NBEAL1 NCOA1 NCR3LG1 NDUFAF1 NEDD4L NEIL2 NEK4 NELFCD NIP7 NME6 NMT1 NPR3 NSUN6 NT5DC1 NUDT13 OCIAD1 OPRL1 P4HA2 PAWR PBRM1 PCDHA4 PCOLCE2 PDF PDXK PHACTR1 PHACTR4 PHIP PHLPP2 PIGL PIGV PLA2G4B PLCE1 PLEKHH1 PLEKHJ1 PLEKHM1 PLEKHO2 PLN PLPP5 PNKD POFUT4 POLI POU4F1 PPP1R3B PPP2R2D PPP3R1 PRKAR2B PROB1 PSMD5 PTRHD1 QSOX1 RALGAPA1 RERG RGS19 RHBDL1 RNF130 RNF40 RPS26 RPS28 RSRC1 RTEL1 RXFP2 RYK SBF2 SCAI SCRN2 SDCCAG8 SENP2 SENP7 SESN3 SF3A3 SFXN2 SGCD SGIP1 SHBG SHMT1 SIRT4 SKA2 SLC10A4 SLC15A2 SLC16A1 SLC20A2 SLC24A3 SLC29A1 SLC4A7 SLC5A11 SLC68A1 SMLR1 SMOC1 SNF8 SNX16 SNX19 SNX31 SOAT2 SPATA2L SRP14 SRR SRRT STEAP1 STEAP2 STYX SUGCT TCEA2 TCF21 TCF7L1 TCF7L2 TEX14 TEX2 THSD4 TIE1 TLN2 TMBIM1 TMEM116 TMEM127 TMEM165 TMEM170A TNFSF12 TNS3 TOP3A TPM1 TPRA1 TRDMT1 TRIM47 TRIM65 TRIOBP TRIP6 UBE2I UBN1 UFL1 UFSP1 ULK3 ULK4 UNC45A UPF3A USP36 UTP11 UTP25 VPS29 WDR55 WDR90 WNT3 WWP2 ZFAND2A ZFHX4 ZNF100 ZNF318 ZNF385B ZNF589 ZNF641 ZNF652 ZNF827 ZNG1A
Column: 12967_2026_8819_MOESM1_ESM.xlsx-Table_S8-Supplementary_Table_S8_Shared_genes_identified_through_SMR

Paper: PMC13474680
